Paper: PMC8445991
Gene lists read by software from the paper's tables and supplementary files (Rummagene). Names were converted to human gene symbols, whatever the organism studied; row order is not kept.

Column: 41419_2021_4125_MOESM5_ESM.xlsx-Sheet1-qRT-PCR_primer_sequences
Caption: Total RNA was extracted using RNA-easy Isolation Reagent (R70**1**)  Supplemental Table 1
Genes (17): HEPACAM2 PRG2 PRMT5 FOSL2 SLC4A1 NCEH1 ATP10D CCDC30 SAMD9 GIMAP2 SUCNR1 CASP1 KLHL6 GAPDH LIPH OAS2 AHSP
